Paper: PMC13516592
Gene lists read by software from the paper's tables and supplementary files (Rummagene). Names were converted to human gene symbols, whatever the organism studied; row order is not kept.

Column: v1.xml-Table_2-Gene
Genes (11): SLC19A1, MOCOS, UGT1A1, ABCC4, MTRR, CYP3A4, MTHFR, NUDT15, ABCG2, VDR, CYP3A5
